Gene lists read by software from the paper's tables and supplementary files (Rummagene). Names were converted to human gene symbols, whatever the organism studied; row order is not kept.

Genes (7): KRT6A KRT23 KRT84 KRT75 KRT12 KRT80 KRT73
Column: 12862_2014_Article_249.nxml--Unnamed_1
Caption: turtle lineages. Based on our annotations, we classified all avian and reptilian α-keratins into **1**  Type I and II α-keratin expression in humansKRT10*KRT2KRT5*KRT6AKRT6BKRT12KRT23KRT80KRT14*KRT72KRT73KRT74KRT75KRT82KRT84KRT85

Paper: PMC4264316
